Source: Rummagene, which extracts columns of genes from supplementary tables. Genes are given as human symbols even where the study used another organism, and not in the table's order.

Genes (5): CYP1A2, CYP2C19, CYP2C9, CYP2E1, CYP3A4
Column: main.nxml--Enzyme
Caption: As shown in **Table 1**  Drug inducing enzyme activities in humansCYP1A2CYP2C9CYP2C19CYP2E1CYP3A4UDP-glucuronosyltransferase

Paper: PMC4522589
